Paper: PMC3237596
Source: Rummagene, which extracts columns of genes from supplementary tables. Genes are given as human symbols even where the study used another organism, and not in the table's order.

Column: pone.0029088.s008.doc-0-Gene_name
Caption: with Phusion High Fidelity DNA Polymerase (Finnzymes, F-530S). All primer sequences are listed in **Table S3**  Genomic sequence of oligonucleotide primers. (A) qPCR for gene expression analysis (B) RT-PCR for splicing analysis (C) RT-PCR for gene expression analysis (D) qPCR for ChIP analysis. Where possible, primers were designed so that amplicons spanned exon junctions. Where shown predicted amplicon sizes was obtained using the in silico PCR program http://genome.ucsc.edu/index.html?org=Human&db=hg18&hgsid=142437216.(DOC)  Click here for additional data file
Genes (18): CYTH1, GAPDH, RIMS1, RIGI, ZNF121, WEE1, PDE4D, TACC2, TSC2, KITLG, DDIT4, SH3RF1, TULP4, KLK3, GREB1, NDUFV3, DEPTOR, FZD5

Column: pone.0029088.s006.xls-AndrogenPCa_RMA-GENE-CORE-Gene_Symbol
Caption: treatment and 263 genes that were down-regulated by at least 2-fold (Figure S1 and **Table S1**)  Androgen-regulated gene expression changes. Individual gene expression changes following androgen treatment are shown with fold change predicted based upon microarray prediction, and the actual fold change where measured by RT-PCR. Androgen-regulated genes identified previously published studies are indicated. The functions and associated processes of each gene are annotated where known.(XLS)  Click here for additional data file
Genes (537): SORD, NCAPD3, ABHD3, RFX3, SPOCK1, ERGIC2, H3C2, PPFIBP2, TNFAIP3, GHR, SLC16A6, CHML, OPRK1, NFKBIA, FDFT1, GOLGA4, GNMT, TMEM39A, POPDC1, HMGCS1, LDLR, TLN2, UGT2B15, TARBP1, PTPN14, SERP1, BIRC3, MID1, TMEM87B, NEK6, FADS1, C1orf116, POLR1E, FAM111B, MAF, ARFIP2, SLC44A1, STK17B, ARFGAP3, IQGAP2, TPCN1, CACNB2, B2M, ST6GALNAC1, MALT1, RAVER2, LRCH1, SLFN5, PPFIBP1, PTPRM, ENC1, FICD, RETREG1, ST3GAL4, CAMK2B, DGKA, ORM2, ZIC2, CLDN8, GPR63, CALD1, F5, SEPTIN11, HPGD, AFF3, KLF4, NEK1, TIPARP, ATAD2, SNAPC2, ANTXR1, SI, SORL1, SEC24D, TP53, ROBO1, HOMER2, DERL2, LRRC59, CCNG2, CNKSR2, DGAT2, LGALS8, ANXA9, GTF2E2, SPRY1, LAMC1, ATP11C, ENPP5, ABLIM1, SLC50A1, SLC7A2, DDC, CYP2U1, DNAJC10, FAM117B, SRGAP3, SP4, TMEM117, PPP1CB, NAP1L3, KHDRBS3, POLR3E, PICALM, UBE2J1, RAB27A, SWT1, ACSL3, PKP4, NUP58, MSMO1, SLC43A1, KLHL23, GALK2, PHF8, UAP1, CTBP1, LRBA, GLCE, KLK2, ARHGAP29, ADPGK, NR4A1, SHROOM3, SLC41A1, PKIB, SYNE2, PLPP1, RPL5, RDH10, CRELD2, AZGP1, SEMA6D, ZC3H6, PRIM1, ASAP2, MLPH, FBXW2, SLC38A4, NABP1, LRRC8A, OTUD7B, LNX2, PWWP3B, YIPF1, SUSD6, MRPS18A, APPBP2, PCTP, SNX25, ABCC1, DEPTOR, NUAK2, SERPINB5, GRAMD1C, DBI, MARCHF5, SSBP2, DGKH, SASH1, MANF, CA12, CALU, VCL, BCAP29, PIK3R3, TMPRSS2, SLCO5A1, TMEM45B, CENPN, RNFT2, NINJ1, ANGPT2, TRIM52, SSR3, GADD45G, PRKCA, SMC6, SEC14L2, HERC3, EDEM3, NANS, INPP4B, TMEM140, VLDLR, ABCC4, ST7, ECI2, IDI1, FYRD1, GPAM, RIGI, UGT2B28, SAMHD1, TLL1, TNFSF15, KCNMA1, EXO1, HS3ST1, GLYATL2, PIK3C2B, RAI14, WIPI1, ELL2, TULP4, GPR160, DMXL2, EFCAB11, SDF2L1, SLC45A3, DIS3L, TRPM8, HM13, TNIK, MAP2K6, AHNAK2, ARHGAP18, ZBTB1, SLITRK6, IRF2BPL, TIMP2, FUT8, MTOR, PELI2, SPCS3, ZFHX4, PLD1, IL1RN, INSIG1, PLPP6, CARMIL1, RADX, CGNL1, CDON, LUZP2, DPYSL2, RNF43, ERRFI1, SPTLC3, EML1, INTS10, PCBD2, TMEM268, LYN, KLK3, CYFIP2, CABLES1, CBFA2T2, RASAL2, FRK, FASN, CRISPLD2, CNKSR3, FN1, LCP1, NDUFAF4, AGR2, ITGA2, STEAP4, TRIB1, DENND2B, ZBTB16, HMGCR, PLK2, GRIK1, DIPK2A, ODC1, MAP7D1, SMPD2, KCNN2, LIF, PPM1K, TDP1, KCNAB2, DTL, SYTL2, CBLN2, DCAF17, CDYL2, SDC4, TMEM144, TSC22D1, NR1D2, STK39, PURA, GRHL1, SLC30A7, EML5, RGL1, TRPS1, SMARCD3, MMP16, BHLHA15, NTAQ1, TRIM25, PIK3R1, PEX10, GPR137B, SLC27A2, KLF10, SEC24A, CDCA7L, LONRF1, HLTF, ADAM22, ERLEC1, MBOAT2, LPIN1, RCAN3, OSR2, PGM2L1, ZBTB43, PTPRR, BTG2, GMPPA, ORM1, WLS, PRKD1, ABHD2, IL1RAP, CHRNA2, TSKU, SLITRK3, GALNT10, TPM1, NLGN1, ZNF350, SLC7A11, HECTD2, COLEC12, EBP, TSPAN7, MB, KCTD3, MPHOSPH9, KDELR2, TBC1D8, PHGDH, NCOA7, VEGFA, HERPUD1, PTGER4, FCHSD2, NIBAN1, SPDEF, EPHA3, MGAT4A, FKBP5, SLC35F2, HSPA4L, GIMAP2, PTPN9, MAPK6, OTULINL, GSTK1, CAMK2N1, LRIG3, DHCR24, HACL1, USP53, DNASE2B, PER3, CANT1, PAK1IP1, GINS1, MANEA, IMPDH2, PRKCH, LIFR, BLOC1S6, NAV1, LRRC49, TBC1D4, RELN, CMC2, ADGRV1, NR3C2, SLC22A23, MCCC2, NSG1, PDIA5, PACS1, TMED5, TP53INP1, MERTK, IGF1R, SEPTIN6, CYTH1, SQLE, CCDC141, LRRFIP2, MANBA, BTD, MYC, MTMR9, BMPR1B, ZNF652, SLC9A7, BAMBI, SORBS2, RAPGEF5, WWC1, BEND4, TSPYL2, TGM3, NDRG1, MMAA, GLUD2, NDFIP2, SLC25A20, SCAP, MYDGF, BARD1, CHST10, KCNS3, SLC2A3, TLR3, GRB10, PEA15, CAMK2D, SH3RF1, SH3BGRL2, GATA2, SNAI2, ADAMTS1, CSGALNACT1, MTURN, ACAD8, TMEM79, ALDH1A3, SDC2, PMS2, FIGNL1, PSAT1, MARCHF1, RASSF5, PRAC1, SLC18B1, KRT8, HID1, RHOU, CBLL1, C1orf21, ITGAV, LRRN1, ANKH, SAT1, TUT7, SLC12A2, SOCS2, SLC16A14, SKAP2, PFKFB2, CADPS2, SMAD1, CDK6, PRKAA2, PCDHB11, TNFRSF10B, TRIM36, ATP1B1, PAK1, TMCC3, NFRKB, VTA1, ERN1, LPAR3, MACIR, UGT2B17, DNAJB9, GREB1, SESN3, NREP, MAK, EDEM1, CPN1, PGM3, TBC1D1, CYB561A3, DSEL, CAPZB, APBA2, RNF144B, ANKRD16, ADD3, CYTH3, EAF2, PBX1, UBE2G1, MAN1A1, CPEB3, FZD5, CDH26, SLC15A2, CAMKK2, PGM2, CXCR4, PLA2G2A, CHKA, SRPRB, NAT1, PHLDB2, WDR91, USP25, FZD3, ADCY1, GARNL3, GMPPB, KITLG, SLC39A7, MPC2, F2R, ANKS1B, PIK3IP1, CREB3L4, USP33, SESN1, MAP2K4, LRIG1, RAB3B, EXPH5, SGK1, COPG1, ARF4, ADGRG6, DIAPH2, PMEPA1, RBBP9, MKLN1, C1R, NAPEPLD, ANKRD37, KLK4, DDIT4, TPD52, RALY, VOPP1

Column: pone.0029088.s006.xls-AndrogenPCa_RMA-GENE-CORE-Previously_known_related_genes
Genes (18): PPFIBP1, USP33, ITGAV, PTPN9, POLR1E, SEPTIN6, GMPPB, MARCHF5, SDC4, CYTH3, PLPP1, EDEM3, ARF4, SLITRK3, RNF144B, DGKH, TRPS1, SEC24D
